Source: Rummagene, which extracts columns of genes from supplementary tables. Genes are given as human symbols even where the study used another organism, and not in the table's order.

Genes (13): ACKR2, ASXL1, ID2, ID3, IL10, IL10RA, ITGB2, MTOR, NCSTN, PRDM1, SOCS1, TP73, TRIM24
Column: 42003_2021_2038_MOESM8_ESM.xlsx-Sheet1-Unnamed_5
Caption: highly activated or inhibited following mating with intact males, compared to vasectomized males (Fig. **6**)  Supplementary Data 6

Genes (64): ABCA1, ABCB4, ABCG1, ACKR2, ADA, ADAMTS12, ADGRF5, APOA1, ARRB2, ASXL1, ATG16L1, BCL6, BIRC2, BPIFA1, CD200, CFTR, CHRNA7, COMMD1, DNASE2, DUSP1, EGLN1, GFI1, GON4L, HMOX1, HSF1, IL10, IL10RA, IL1RN, INSIG1, ITCH, LGR4, LRP1, MERTK, MRTFA, MRTFB, NBEAL2, NCSTN, NLRP12, NODAL, NR1H2, PLA2G2D, POR, PRDM1, PRKAA2, PTAFR, PTGER4, PTPN22, RCAN1, RPSA, RXRB, S100A8, SIGIRR, SIRT1, SOCS1, SOCS3, TRAF2, TRAF3, TRAIP, TREM2, TRIM21, TRIM24, UCP2, WLS, ZFP36
Column: 42003_2021_2038_MOESM7_ESM.xlsx-Sheet1-Unnamed_5
Caption: inhibited following mating with intact males, compared to vasectomized males (Fig. 6A, Supplementary Data **5**)  Supplementary Data 5

Genes (8): CCL2, CSF2, CSF3, CXCL1, CXCL2, IL6, LIF, TNF
Column: 42003_2021_Article_2038.nxml--Unnamed_0
Caption: suggest vesicles are capable of eliciting transcriptional modulation in female tissues37,38, including upregulation of CCL**2**  Summary of key uterine cytokines regulated by seminal fluid components delivered by intact and vasectomized males in vivo, and sperm and seminal vesicle fluid (SVF) in vitro, and evidence of additive or synergistic interactions between sperm and SVF. Arrow = up- or down-regulated; dash = unchangedcytokineCCL2CSF2CSF3CXCL1CXCL2IL6LIFTNF

Paper: PMC8121928
